Paper: PMC13778476
Source: Rummagene, which extracts columns of genes from supplementary tables. Genes are given as human symbols even where the study used another organism, and not in the table's order.

Column: v1.xml-Table_1-MCC; v1.xml-Table_1-Degree; v1.xml-Table_1-Betweenness
Genes (10): PTGS2, TGFBR1, MAPK14, CDK4, CASP1, CDK6, GSK3B, BCL2, IL2, CCND1
